Paper: PMC10265481
Source: Rummagene, which extracts columns of genes from supplementary tables. Genes are given as human symbols even where the study used another organism, and not in the table's order.

Column: main.pdf-12-Gene_Symbol; main.nxml--Gene_Symbol
Caption: only by sorafenib, and 21 are shared by both studied drugs (carvedilol and sorafenib) (**Table 2**)  List of common protein interacting with carvedilol and sorafenib simultaneouslyTMp41STAT3VEGFARKABCB1UDPGTERK-1BCL2BAK1TGFB1Bcl-XHTR2BHIF1AWHIMSBOKHBPA1BCLGHTR1CCD34MMP2
Genes (18): ABCB1 BAK1 BCL2 BCL2A1 BCL2L1 BCL2L14 BOK CD34 CXCR4 HIF1A HTR2B HTR2C MAPK1 MAPK3 MMP2 STAT3 TGFB1 VEGFA
